Source: Rummagene, which extracts columns of genes from supplementary tables. Genes are given as human symbols even where the study used another organism, and not in the table's order.

Genes (6): AHR CYP1A1 IL10 IL6 TJP1 TLR4
Column: fcimb-13-1255127.nxml--Name
Caption: BPE on colonic gene expression related to antioxidant activity, inflammation, and barrier function ( **Table 2**)  Effects of BPE on colonic gene expression related to antioxidants, inflammation, and tight junction proteinsConAHRCYP1A1Nrf2ZO-1TLR4IL-6IL-10

Paper: PMC10616958
